Paper: PMC8002357
Source: Rummagene, which extracts columns of genes from supplementary tables. Genes are given as human symbols even where the study used another organism, and not in the table's order.

Column: cancers-13-01333.nxml--Unnamed_4
Genes (5): DNMT1 DNMT3B EZH2 HDAC1 SUZ12
